Gene lists read by software from the paper's tables and supplementary files (Rummagene). Names were converted to human gene symbols, whatever the organism studied; row order is not kept.

Genes (45): APELA, CST2, STEAP4, TPSB2, WIF1, HDAC9, CCL26, KCNQ3, RGS13, CST1, CPA3, SIGLEC6, TAL1, C3, TMEM45A, MUC5B, SERPINB4, CST4, LTF, FHOD3, TMEM200A, GATA2, NTRK1, P2RY14, GADD45B, HPGDS, TPSAB1, VGLL3, POSTN, IGF2BP3, SLC18A2, SERPINB2, SERPINB10, BDNF, GSN, FOLR1, PCDH17, DHX35, KIT, SAMSN1, MS4A2, CD200R1, BPIFA1, CEACAM5, CDH26
Column: molecules-28-04100.nxml--DEGs
Caption: adj.p-value < 0.05, 34 upregulated and 15 downregulated DEGs were identified after manual checking (**Table 1**)  The top up- and downregulated genes in the GSE179156 datasetUpregulatedCST1CPA3TPSAB1TPSB2POSTNSIGLEC6CEACAM5MS4A2SERPINB2CST2CD200R1RGS13CCL26SIGLEC17PNTRK1SERPINB10CST4SLC18A2P2RY14GATA2BDNFHPGDSSAMSN1DHX35GSNKITCDH26TAL1TMEM200AIGF2BP3HDAC9SERPINB4PP14571DownregulatedSTEAP4KCNQ3FOLR1GADD45BPCDH17FHOD3VGLL3C3LTFAPELATMEM45AWIF1MUC5BBPIFA1

Paper: PMC10221115
